Paper: PMC1243800
Source: Rummagene, which extracts columns of genes from supplementary tables. Genes are given as human symbols even where the study used another organism, and not in the table's order.

Column: nar_33_17_5611__SupplementaryTable1_SingleExons.xls-Tabelle1-Supplementary_Table_1_Predicted_single_exon_skipping_events
Caption: [Supplementary Material]
Genes (113): COMMD6 ECI2 NRK CASP7 USP6 ATP9B RAD9B ACSL5 UHRF2 UBP1 LRRC17 PTGES PIGF ADGRL3 DDRGK1 CYP2C8 SLC26A8 RAB15 LANCL3 DENND1B TIE1 TRDN CENPE ACYP1 ACSL6 SCUBE2 AP1S3 SMARCA1 CADPS SCUBE1 DCHS2 MCF2L2 DHRS4L2 INPP5F CLDN15 CTNNA2 TBX3 PITPNM2 BRCA1 ADARB1 SLC30A7 ENPP2 CDK10 HRAS ACP1 MRM2 OLAH ITSN1 FLNA MACF1 ABCC8 DENND5A PRKAA1 MAPK14 ABCD4 MBP GFRA4 SV2A MYPN ATP6V1G3 VARS2 SLC4A7 SULT4A1 APBB3 SLC5A10 FFAR4 MKNK1 DCTN3 AQP6 BRWD3 SRSF5 GH2 SLC22A23 SCAMP1 ANTXR2 SSBP3 DLGAP2 PAXIP1 SNX3 PKP2 COL13A1 SMOX ST7 PAQR3 ABCB9 LRRC1 PTCH1 SSBP4 DST PAX6 PPIA COLEC11 RFX3 DCUN1D2 CHD2 UBE2L3 FBN1 DAAM1 ASMT CAMKK1 CAPN3 PSEN1 ICA1 FBXW5 ACSL1 ALDH5A1 MTO1 TRUB2 GGT7 PTPRD BCR MYO9A ACTL6B

Column: nar_33_17_5611__SupplementaryTable6_Experiments.xls-Tabelle1-Unnamed_1
Caption: [Supplementary Material]
Genes (16): ZNF124 DENND5A MMP2 CHD2 MYO9A STAB2 NRK ZFP37 BRWD3 ACSL1 INPP5F ABCC8 LANCL3 DHRS4L2 FMR1 CLPB

Column: nar_33_17_5611__SupplementaryTable3_Introns.xls-Tabelle1-Supplementary_Table_3_Predicted_intron_retention_events
Caption: [Supplementary Material]
Genes (42): CNTNAP5 ZNF12 CYP4V2 AIRE SNX21 DVL1 AK2 NOS2 ZNF124 CHRD ZNF257 SEMG1 CD79A HSPA4 KCNH6 ZFP37 BCL11A PSMD10 ASB15 ADARB1 PCDH7 HSPA8 EPS8L1 ZSCAN20 RNF39 PRC1 TPM3 SMOX THPO EIF6 TRAF4 HACL2 HMGN3 CPB2 ZNF396 YME1L1 NUCLEOLIN UGT1A6 SMARCA1 DERL3 SUGCT AP1S1

Column: nar_33_17_5611__SupplementaryTable2_MultiExons.xls-Tabelle1-Supplementary_Table_2_Predicted_multiple_exon_skipping_events
Caption: [Supplementary Material]
Genes (37): ATP2A1 LIFR FMR1 POLR2A ATP8B2 ATP10A SH3GL3 FGD3 MMP2 ATP9B CENPE ABCA6 ELP4 ATP8B3 SH3YL1 ATP2C1 MFF AHCYL1 USP31 ATP11C ATP8B1 SUPT3H PLCG1 STAB2 SH3GLB2 DCHS2 OGT KL PHYHD1 COL19A1 ATP2A2 CLCN6 POLL NRDC RASAL2 P2RX4 SRPK1
